Paper: PMC5863718
Source: Rummagene, which extracts columns of genes from supplementary tables. Genes are given as human symbols even where the study used another organism, and not in the table's order.

Column: peerj-06-4543-s019.docx-0-Gene
Caption: nuDNA: Shoo et al., 2008; Townsend et al., 2008, 2011 or designed by us (**Table S4**)  Primers used in this study.“F,” “L”–forward primer, “R,” “H”–reverse primer  Click here for additional data file
Genes (7): AKAP9, BDNF, MT-CO1, MT-ND2, MT-ND4, NKTR, RAG1
